Source: Rummagene, which extracts columns of genes from supplementary tables. Genes are given as human symbols even where the study used another organism, and not in the table's order.

Genes (160): A2M FOXO1 TGM2 PGGHG CREB3L3 TMSB4X PDE7B ESRRG ONECUT2 TRPM3 UPP2 HS6ST2 LDLR RBFOX1 ICAM1 FYN NSUN6 CNTNAP5 COLEC12 GLUL TTR PRKCH PLCG2 ACSL1 CYP3A7 SPSB1 SHROOM3 CERS4 SGMS2 APOC1 DISC1 COL5A2 RUNX1 CCL5 GRID2 ENSA WWC1 ARHGAP15 LENG8 THEMIS FGF12 KCNIP4 SNTG1 DPP4 RHBG GMDS SYT7 BHMT TMEM117 CPA6 MT-ND2 TENM2 MT-CO1 PCDH15 DYNC1I1 GOLGA8B PEG10 CHST11 CCNL2 PPP1R9A HP KCNJ3 MT-ND1 SKAP1 RASAL2 MAGED1 CELF2 KLF12 ETS1 TPR SDS CNTN5 SLC22A25 ACADVL APOA2 MT-ND3 KAZN MBNL3 APOC3 CACNA1A IGF2BP2 PTP4A1 ELOVL2 GHR ROBO1 HNRNPH1 PRKAG2 ERICH1 MT-CO3 GPC3 CTNNA3 APOE DCDC2 NAMPT ADRA1A ARNT BICC1 PEG3 CSMD3 ZNF385D EPHX1 LRP1B ARID3A CYP2C19 NPAS3 MT-ATP6 CRP ZBTB16 AFP EIF4A2 ACSL4 NRG3 SAT1 IL1RAPL2 MYRIP RHOBTB1 TOX PLOD2 RGS16 PRKN NKD1 MT-CYB NTM NCKAP5 CUX2 ADAMTS17 FTL ABCB11 MT-CO2 CACNA2D3 SERPINE1 SAA2 RHEX MT-ND4 KIF6 RGSL1 CYP2B6 GALNTL6 APOA1 ESR1 CACNB2 CCSER1 LBP CSMD1 CNTNAP2 CYP3A43 RALYL DLGAP1 ITIH4 GNG4 FTH1 PTPRC BCL2 SRSF2 MST1 SLC39A14 SGCZ ALB CDH12 LSAMP
Column: ADVS-12-2412944-s002.xlsx-Table_S5-gene

Genes (1278): MIF IFIH1 SLCO6A1 SLC22A25 PLCL1 SPINK1 HMCN2 APOE PDE7B HBG2 PDE4D H2BC11 CKS2 CPED1 RRM2 KCNQ5 RPS11 LPIN2 LTBP1 RPTN COLEC12 ZNF331 ZNF804A EPB41L3 TGFB2 RIMS2 RASGEF1A TRPM3 PLOD2 GRIP1 SAA1 KRT23 RPS27A PDLIM3 IFIT2 ZSCAN31 ANK3 CFAP61 PAX3 CNTNAP4 RFC3 EFNA5 TPSB2 CXCL8 MRC1 ANKRD29 UBB MTUS2 AGT NCAM1 IDO2 PLCH1 KCNMA1 KCNH7 B4GALT6 RPL7 SLC4A1 GDPD4 TRIM38 ATP2B3 SAMD5 OR6C76 RPS15 SERPINE2 AKR1C1 PDE11A HSD17B13 MAPK4 PTGES3 TMEM182 RPS10 KCNN2 GMPR PTCHD4 KCNQ3 TRPA1 NLGN4Y WARS1 PPM1L MX1 HERC5 CNTN5 CLU RPL11 DCC MARCHF3 HMOX1 FGF2 MMP9 CPLX2 SPSB1 KCND2 SMIM5 ANG CDH9 IFITM3 KLF6 NOL4 ANGPTL8 ACSM2B OSBPL10 MLIP FOS SYT7 SLC4A7 ISM1 RPS16 CXCL3 AFAP1 LTO1 S100A9 RANBP17 DNER LGR5 SQSTM1 PNLIPRP3 TK1 MID1 SLCO2A1 TRPS1 GOT1 CADM2 GLUL KCNU1 TENM4 ADARB2 RNF150 RPL14 SHISA6 SEMA6A CACNB2 TIMP3 SLPI TXNRD1 COXFA4L2 NIPAL2 SGCD SYNJ2 SLC32A1 NRG1 NOX4 CNTNAP3 RPS7 FREM1 MC2R TAT IQCM DCDC2 PACRG CLVS2 PKIA ADAMTS18 NPAS3 ARHGEF3 SIPA1L2 KCND3 FOXP2 RAPGEF5 GOLGA6L2 SH3RF3 PDE3A PPP4R4 USP54 PPDPF CENPF RGCC DTNA MRPS22 RPLP2 TMEM163 C13orf42 CPS1 IFI6 FAM111B PTPRN2 ANK2 GDA OR9G4 TWIST2 EPSTI1 RPL28 KCNJ3 IGSF1 PODXL2 SCG5 TRIM55 SCUBE2 GABRG3 MBOAT2 SLC5A10 ADTRP SERPINH1 ACSM1 ITGAV MDFI C5orf46 IFIT1 TIMP1 IGF1 RALYL CLIC6 CYP3A43 FHOD3 DUOX2 CYP7A1 GALNTL6 ADGRV1 SNPH OASL TNFRSF9 SQLE RPL23A JAZF1 FTL LEF1 JCHAIN SLC3A1 PI3 CLIC5 SLC20A1 SACK1D RGS16 IFI44 PPP1R14B CEP112 SHC4 FTH1 COL22A1 CCL4L2 TENM2 PER3 EYA4 COX6B1 LRFN5 GAPDH HSPA1B USP53 POLR2L LAMA3 KCNE4 GPC6 CCSER1 CXXC4 RPL32 PIEZO2 NDRG1 OTUD7B APOC3 PLXNA4 SOBP CHST15 GNAL UBASH3B H2BC5 PCSK5 RPL26 DAPK2 OR14J1 SGPP2 RPS20 FBXO27 FBN1 H2BC18 UBQLN3 RPL29 CREB5 TRPM1 CEMIP PLA2G2A DNAJB1 PTPRD SRGAP1 ALDH1A2 STEAP4 CATSPERB DLK1 CORIN FSTL4 MATN3 SBSPON OR5V1 ZNF385D CTNND2 TAFA5 MMP7 RSPO2 CAPN3 ABCC4 NLGN1 MYH4 EPB41L1 MECOM ALDOB RPL37 SNAP25 RGL1 MCTP1 ACSM3 SERF2 OCA2 SLC39A12 CNTNAP5 HBD STXBP6 GPC5 TESC GGH SLC2A13 STRIT1 SGMS2 ABCG1 ACSS3 PDK4 TDO2 ENSA TIPARP ADAMTS17 TAAR5 SNORC PRPH HBM HMGN5 PCP4 NPW KLRD1 PI4KB CENPP NPNT VCX2 GPAT3 HSPB1 PBX1 CHEK2 SLCO1B3 MELK IFI27 ATRNL1 KEL PMEPA1 CCDC170 GRIK1 TRPV5 RPL38 HKDC1 PDGFRL VCAN KCNB1 SULF1 MYO18B GRIA3 ANKFN1 FOXQ1 ZNF83 CA12 COL4A6 DPP4 PALLD BCHE ARRDC4 RARRES1 WDPCP ITGBL1 MT2A CD38 NRG3 MDGA1 NKD1 PLCB1 NLGN4X ROBO2 RBP4 ZC3HAV1 SORCS2 DIAPH3 CNTN1 LYZ OTUD7A ZCCHC7 DES KCNMB2 RNLS RPL17 BIRC3 GCNT4 KMO BCL2 CXCL13 MAP3K20 CNTN4 LYPD6 OAT SV2B MFRP RHOBTB1 KCNT2 LINC02798 ASPH HSPD1 BAG3 HSPA4L TNFSF15 HP GK GANC GFY CRTAM SCGB3A1 TFF2 TMPRSS15 SYN3 AASS CD109 CCDC146 POU6F2 SULT1C2 RASEF CDH6 GCK SPINK5 NAV3 NCKAP5 SIM1 TGM2 LBP DAB1 ANO3 PPP1R9A CXCL5 CARD18 PRKD1 STAT1 MNS1 BAIAP2L2 PFKFB1 SOD2 UGT2B28 RPS14 SCN2A PLXNC1 TLL2 FAT3 PKD1L1 ADAM23 RSAD2 GRIN2A RPL18A GPX2 CFAP161 SAXO1 LRP2 SORCS3 GTF2B ASAP1 TMEM255A PTN CPA6 SLC16A12 RPS8 CR2 MDGA2 ZNF208 SLC35F3 SLC16A14 DACH1 ARHGAP44 MAP4K4 GUCA2B KCNQ1 NICOL1 LGALS7B SLC6A11 HBA1 ERRFI1 AFF2 LIMCH1 ARID3A TENM1 TPSAB1 IFI44L PRKN CTNNA2 LCN2 PLPPR1 GSTA1 APOA4 TRIM43B A2M PAK3 DKK3 IGF1R MME CGA IL16 NTS CABYR C11orf96 ADH4 CCL5 NTN4 VNN1 RPS27 BHLHE40 TMEM132D FBXO32 SLC15A1 KRABD4 HPGD SYT1 RTP1 PHLDA2 ZNF704 PPM1E RPSA S100A11 PNMA5 VTN RGS7BP LTB PHYHIPL ZNF735 DCLK2 CD36 MET ARNT EPHA6 AMZ1 PTPN14 IQCH H2AC6 GDAP1 POF1B UBAP2 MZB1 FAM163A SPIRE1 RNF43 RPL27 RIGI RPS29 RERG NEK10 HTR4 FRMD7 PREX2 HS3ST4 IFNGR1 DNAJC15 PEG10 SGCZ NPL BPIFB2 ADAMTS16 PPP1R1C FMO5 OR5T1 SPECC1 CALCA FRAS1 SPOCK1 CLDN14 MYH11 RIMKLB EEF1A2 SLC6A14 ALAS1 SLC45A2 TRIO PRICKLE2 OR51A7 NNMT GREM2 TACC1 OR11A1 G6PC1 RPS19 TP63 RPL7A PZP LRRTM4 TUBA1B MDK CRP AKAP12 MCTP2 ANO10 TINAG PPP1R14A ENPP2 SETDB1 SDK1 CASK SERPINA1 DDX60 MTHFD1L GRM8 RPL36A TRIB3 CADPS ST18 SLC12A2 MYEOV ZNF438 NUBPL LHFPL2 NHSL2 RPS21 MT1F DLG5 ABCC9 SDS GYS2 HMCN1 ALDH1A1 FBXL7 TBC1D4 POU5F1 CCDC181 NOTUM EIF1 TMSB4X ACSL4 LAMC1 RPL15 DPP10 MYRIP ART3 ISG15 SCD KHDRBS2 ST6GALNAC3 CFAP54 MTNR1B APOC1 INSIG1 REG1A MED12L GZMB RPL27A GDF15 SLC35D3 ITPRID1 PPARGC1A MAGED1 GJA10 NKAIN2 CD163L1 CREB3L3 SNTG1 GOLPH3L CELF2 DNAH17 LEFTY1 FYB1 IER3 CHST11 SH3GL3 FOXO1 HSP90AA1 OVOL2 GNG4 NEGR1 SLC9C2 CCDC148 RPL6 FMN2 NEDD9 WNT3A FAM171B RPLP1 LYPD6B AFP CACNA1D SPARC ADCY8 ADAMTSL2 CACNB4 PLA2R1 RPS26 KLHL29 FOXN4 RNF220 COL2A1 AKR1C2 HK1 FABP1 UNC5B ROR1 COL5A2 ATF3 ATP1A2 STS FAM135B AFF3 GALNT7 UBE2C MUC13 FAU NUPR1 ERG OR2T6 PSMB4 DLGAP1 CST3 IGFBP1 MUC3A NR4A1 DACH2 TERT CA9 THSD7A EDA COL24A1 ZNF117 PI15 CAPN12 IL15 IFIT3 BACE2 DLGAP2 LSAMP RBM20 PGC CTBP2 FAM169A RGN CEMIP2 SLC2A14 CACHD1 FLRT2 KIF26B SLCO5A1 MT1E DHRS2 RASAL2 CH25H RPL19 SGCE TNFSF14 TANC2 LCNL1 CYP17A1 PAGE4 JUN CSMD1 RPS19BP1 NEBL MYEF2 TTLL7 ASPM KAZN TAAR2 DTL TTR TNNI2 DNAJC6 GABRA2 USP9Y CHST9 FAAH2 CACNA1C ADAM12 RHEX GRIK4 SLC16A9 DGKI NALF1 CTH SSR4 ENPP3 FADS2 ABLIM2 TAFA2 RPS23 LRRC1 ESRRG SORCS1 CPE THEMIS ELOVL5 ORM1 ENAH WDR72 FGF3 TCAP BRIP1 CHL1 DSCAML1 PCLO APOD KPLCE DYSF RASGRP3 EEF1A1 ATP1B3 NEB NAMPT ERC2 SERPINC1 ARC LUZP2 REG3A ALB CHRM3 LMLN BMP6 PLCXD3 EPHB2 STPG2 CXCL10 KLHL13 RPL10 IL1RAPL1 KRT18 ROBO1 EGLN1 TM4SF4 CHCHD10 ALOX15B CSMD3 CCL19 KIF18B GNGT1 UGT2B15 FAM13A CNTNAP2 FAM219A IGF2BP3 LCE6A STK33 GCH1 SERPINE1 CEBPA GMDS VWDE PDGFB LDLR CHI3L1 GBP1 DYNC1I1 KYNU SEMA5A RPL39 ROS1 ORM2 LRRC7 NRG2 SLC38A4 RPL30 OR5B3 SNCAIP ATP10B TM4SF1 BBOX1 ARPP21 PKHD1 CMSS1 CHODL S100P PGM2 COL4A5 RPL36 CCND1 RPS15A MAMLD1 RPL37A CXCL1 KIAA0825 ABCB1 PTH2R RELN PGR RPL41 FEM1C TMSB10 PIK3R3 RPS17 OXR1 PLXDC2 DNAH11 ALDH1L1 ASCL1 SLC28A1 PRAP1 RGSL1 RPS28 ITGA8 CD44 NKG7 CHSY3 SLC1A3 SPANXN4 MSH4 PCK1 RGS7 FGFR2 CRB1 GRIK2 TUBB IPCEF1 ABCA9 HRG SSBP2 FAM9B COL1A2 EGLN3 MEP1A RPS4X HBA2 BHMT NEFM DIO2 RNASE9 TEX19 CA2 ZNF469 HMGCS1 RPS5 GRK3 RPS2 HS6ST3 RYR2 PRKAA2 TUSC3 CXCL14 LRG1 DOK6 PPP1R3A WWTR1 NCALD MMP11 OTULINL ADAMTS6 FCAMR B3GNT5 UNC5D NRCAM CYP3A7 GPC3 AMACR ADAMTS3 SLC7A11 MT1X PLA2G5 SHC3 RPL24 UPP2 NPAS2 PDE1C SPPL2C ME1 SLIT2 ACSL3 CCL20 SELENBP1 PRSS3 TNFRSF19 ACSL1 TKFC PLD5 AKR1B10 MCF2 NOVA1 P4HA1 LOXL4 COL5A3 FGB HAMP MSMB BICDL1 ADAMTS9 APCDD1 TNFAIP3 NR4A3 MT1G UBXN2B NTM PAG1 SYT14 LDHB GDNF IGF2 FOSB ALDH1A3 HK2 LAMB1 PCED1B CD24 IL1RAPL2 AEBP1 GADD45G IL4 SCN1A APOA1 MAGI2 COX6A1 ADAMTS12 FGF13 PEBP4 TSPAN7 SLC38A11 TBC1D1 XAGE5 HSPA6 HMGA2 FRMD3 DCX SOX9 AKR1D1 PTPRC CLSTN2 MAP2 SGIP1 ELAPOR2 IL19 CERS2 DDR2 HSP90AB1 HS6ST2 ALPI PLA2G4C STK39 DNM3 UGDH VPS45 CDC20B CXCL9 SPP1 TSC22D1 BAAT RPL13 DNAH5 PDE4B AKR1C4 NECAB1 ROMO1 HIF3A MT1H CYFIP2 ACER2 COL1A1 BICC1 OR8H2 ULK4 ITGA2 IVL ADGRB3 TOP2A SLC2A9 C5orf47 SRD5A1 GABRB3 S100A6 ADCY1 BACH2 MXD1 CCL21 CDH12 KRT20 ANKS1B UGT2B7 PAPPA SLC25A21 ITGA9 MAML2 CYP1A2 IGF2BP2 TNFRSF21 FRMD4A GRID1 EREG CST1 MYO3B GPC4 CRYAB NECAB2 MGP EDIL3 TRHDE BPIFA1 GHR CTNNA3 CCNB1 OBSCN RPL13A MBNL3 LRP1B CYP3A4 RECK TNC MGAT4C TRIM5 ARL6IP1 RPL35A SAPCD2 RGS9 MARK1 CTSG FCER1A LOX DEFB1 HERC6 RASGRF2 TOX RUNX1 SYTL2 WNT6 MYT1L ITGB8 TMEM65 FYN BTNL8 TMEM178B RPL23 TMEM156 CADM1 RANBP3L TNR HSPE1 CFHR4 RPL35 MTCL1 SLC13A3 CLVS1 KANTR SLC44A5 KRT8 HAO1 FAT1 SYT2 PDZRN3 GP2 APOLD1 CACNA2D3 KRT17 TSPAN5 RHBG PDE10A FKBP5 DISC1 MAP2K6 RASSF6 SOX4 GALNT18 FLT1 PYGB ALPK2 FIGN WNK2 UAP1 GLDN NRXN3 PTGDS HSPH1 MPPED2 SLCO1B1 RPS24 RPLP0 GULP1 CSRP2 MYOCOS NME2 CD74 COL23A1 RPS13 MFSD2A ELOVL2 TLE4 APOA2 CYP2A7 RAB3C NEU2 NBPF12 UBE2U THBS1 GSTP1 SLC22A15 GNLY KCNMB4 ENOX1 PDK1 PWWP3B GPNMB PAPPA2 HS3ST2 RPL8 C1orf21 UST GAD1 MOB3B SLC41A3 ADGRL2 TTN TMTC2 ANKRD1 TTC9B CEP70 AGR2 SEMA6D LURAP1L MYH7B MUC6 RETREG1 XDH ID2 MUC5B LEPR ANKRD30A SLC19A3 RND1 ELOB PCDH9 RPL18 SAA2 PRR35 ARNT2 AKAP4 KIF6 MMP16 SPARCL1 HBB ADAMTSL1 ERICH3 NUP210L CRIM1 ADH1A S100A10 FGF12 ZFAND2A MYL9 GPRC5A TMEM45B COX7B2 FMNL2 CCN2 MGAM2 FGF14 TAGLN PEG3 RPS18 HPR G0S2 SHISA9 ATP1A1 RP1 OPRK1 CGNL1 BGN CSGALNACT1 PRAG1 SAA4 COLGALT2 ADCY10 CFTR MKI67 POU2AF1 CCDC141 ICAM1 PDE1A HSPA1A RPS12 CYP19A1 NSG2 PTP4A1 SLC30A8 PLCL2 GRID2 PHACTR1 ESR1 STAP1 IGFBP3 CXCL11 PDE8B PRR33 NALCN CYP2C19 CDKN1C TAFA4 DKK1
Column: ADVS-12-2412944-s002.xlsx-Table_S9-Feature_Hep0; ADVS-12-2412944-s002.xlsx-Table_S9-Feature_Hep2; ADVS-12-2412944-s002.xlsx-Table_S9-Feature_Hep9

Paper: PMC11984907
